Paper: PMC6121831
Gene lists read by software from the paper's tables and supplementary files (Rummagene). Names were converted to human gene symbols, whatever the organism studied; row order is not kept.

Column: main.nxml--Sample
Caption: shared by different tumors, and the vast majority of them (71%) involved syntenic genes (**Table 3**)  Gene Fusions (n = 21) Identified in the 14 Samples of the Investigation Set by RNA-seqPLS3IMPG1CCDC127RAB3IPCHD8NLGN2MYEOV2SPINK8SLMAPTAF6SPAG9NDUFAF2SGMS1EFCAB5DEFB131DACH1CDK12C9orf102CTTNBP2NLSLC20A2
Genes (12): FLNB NDUFA10 SLC25A43 HNRNPC SFRP1 CTBP2 POLR2A YWHAZ PHF2 TRAF3 MAP4 ZNF3

Column: main.nxml--5_Gene
Genes (20): CCDC127 NLGN2 DEFB131A DACH1 ERCC6L2 PLS3 RAB3IP CHD8 SGMS1 SLMAP IMPG1 TAF6 SPAG9 COPS9 NDUFAF2 SPINK8 CTTNBP2NL EFCAB5 SLC20A2 CDK12
